Paper: PMC11784485
Source: Rummagene, which extracts columns of genes from supplementary tables. Genes are given as human symbols even where the study used another organism, and not in the table's order.

Column: mmc1.pdf-0-Gene_Symbol; mmc2.pdf-42-Gene_Symbol
Genes (23): CDK5R1, CDK5RAP2, CREB1, DCX, EFNB1, EGF, FGF2, FLNA, HEY1, KMT2A, MAP2, NDP, NEUROG1, NR2E3, NRG1, NRP2, NTF3, OLIG2, POU4F1, PTN, ROBO1, SLIT2, VEGFA

Column: mmc1.pdf-1-Gene_Symbol; mmc2.pdf-43-Gene_Symbol
Genes (5): ASCL1, NEUROD1, PAX6, S100A6, TH

Column: mmc1.pdf-3-pERK1_2; mmc2.pdf-45-pERK1_2
Genes (12): FOXA2, GAPDH, ISL1, MAP2, NCAM1, PAX3, PAX6, SMN1, SOX10, SOX17, SYP, TNNT2

Column: mmc1.pdf-4-Gene_Symbol; mmc2.pdf-46-Gene_Symbol
Genes (9): GAPDH, MIXL1, NANOG, PAX3, PAX6, POU5F1, SOX2, TBXT, TFAP2A

Column: mmc2.pdf-37-Unnamed_1
Genes (8): ASCL1, MAP2, NEUROD1, NEUROG1, PAX6, PTN, S100A6, SLIT2
